Paper: PMC6717285
Source: Rummagene, which extracts columns of genes from supplementary tables. Genes are given as human symbols even where the study used another organism, and not in the table's order.

Column: pnas.1907031116.sd04.xlsx-Overlap_Analysis-Unnamed_1
Genes (71): ZFHX3, BRD8, MIS18BP1, GTF2IRD1, NACC2, ARID1B, DCLRE1A, SMARCE1, CEBPB, NCOA2, HSF2, SMC1A, KDM5A, SARNP, CDC5L, RAI1, DGCR8, EHMT1, FOXP4, RSF1, ESRRA, PBRM1, MSANTD2, SAFB2, CHAMP1, ARID4B, TFAP2A, SOX9, ZNF263, INTS3, ZNHIT6, SNRNP200, YEATS2, DDX23, ZBTB4, MBIP, ZNF518A, MEF2D, CENPB, RXRA, CDC73, USP39, RREB1, ZNF282, TRIM28, CHD4, ARID4A, CEBPA, SMARCC1, NACC1, ATF7, ZNF148, EFTUD2, ZZZ3, ZKSCAN1, SNW1, NRIP1, SAFB, INTS4, LCOR, IK, BLM, NFIL3, POLR2A, EHMT2, KDM5B, KLF5, BRD9, HOMEZ, LEO1, PRDM2

Column: pnas.1907031116.sd01.xlsx-IAV_SUMO-GENE_NAMES
Genes (503): SSRP1, GTF3C4, CCAR1, NRIP1, AHCTF1, BPTF, NFIL3, NCBP3, NUCLEOLIN, MBIP, USP39, DDX23, H3C15, TASOR2, SOX9, TAF4, SKIL, ZNF496, SLX4IP, PML, AHNAK2, CENPB, SUPT16H, ZNF451, DR1, SIN3B, TAF6, NCOA3, SMARCC1, EHMT1, TFAP2A, ZBTB33, CDC5L, MYBL2, UBA2, CHAMP1, YWHAQ, SPINDOC, FOXA1, ESF1, PBRM1, WDR3, BNC2, ZMIZ2, RIF1, SAP30BP, BRD8, TMPO, TPR, PARP1, ZNF777, TAF3, NSMCE4A, ARID4A, BRD7, GATAD2B, UIMC1, ZNF644, GEMIN5, ESRRA, ATRX, XPO1, IRF2BP2, CENPU, HMG20B, PHF10, FOSL2, BHLHE40, ERCC4, BDP1, DDX27, KLF5, NPM1, KIAA1958, ARID4B, CUX1, SMARCC2, NCOR1, ZMYM2, MORC2, PHF2, EAF1, GTF2I, JUNB, ADAR, FANCI, HIPK2, CREB3L2, INCENP, CHD9, TCERG1, FOXM1, GNL2, HCFC1, IRF2, MBTD1, HMG20A, TOPORS, RREB1, NSMCE2, PIAS4, POLR3D, ZHX1, TFE3, PHF20L1, PDS5A, ATN1, ZBTB21, SUPT3H, FOXP4, INTS4, GTF3C3, PCBP1, CHD4, BRD9, ZMYM4, ARHGDIA, RPS27A, ZFR, SP100, SMARCAD1, HOMEZ, ZRANB2, LEO1, H4C1, TAF10, NAF1, PDS5B, TOP1, IRF2BPL, HTATSF1, MYLK2, RNF111, ZFHX3, RESF1, NACC2, CBX4, SLF2, SMARCA2, WDR33, SAFB2, NACC1, NSD1, PSMD7, H2AC6, SATB2, SAP18, SARNP, SMARCA1, HSF1, CENPH, NFIC, ZNF292, U2SURP, LMNA, H2AC21, CDCA2, KCTD15, SIN3A, TOP2A, NOP58, SUMO3, TAF5, HSF2, SEC22B, GTF3C1, CIZ1, ZMYM3, PHIP, ZNF518A, SMARCE1, HCFC2, ITGB3BP, PTMA, ZMIZ1, SMC5, UBN2, RTF1, SMC2, SMC1A, SF3B2, DIDO1, ANAPC4, SMCHD1, INTS3, H2AZ1, SRRM1, ZEB1, MAML1, MRTFA, SUMO2, RBBP6, NFRKB, CEBPD, DDX24, CASP8AP2, FSBP, MACROH2A1, C5orf24, UTP3, ZMYND11, MLLT3, ATF7, RBM8A, BAZ1B, SETX, MEF2D, YEATS2, MCM2, FUBP3, ARID1A, CENPO, CPSF1, ZNF532, THRAP3, NSMCE1, TASOR, RUVBL1, THOC2, PRDM2, ZNF646, ZBTB9, ZNF609, UBE2I, RBBP8, SART1, YLPM1, MKI67, PRPF3, BICRA, ZNF106, NFATC2, ZNF318, TNRC18, EHMT2, WIZ, SLX4, IWS1, UBE2K, MPHOSPH6, TDG, KDM1A, GTF3C2, SNRNP200, BRMS1L, STAG1, ZBTB4, CEBPB, SUMO1, NOP2, SP1, BEND3, DAXX, SPEN, MEAF6, BMS1, RAD18, EMSY, CEBPA, PDCD11, NCOR2, CTNNA1, DNTTIP2, CENPQ, VAMP5, ZNF800, GTF2IRD1, CHD2, CBX5, MAP1B, CENPI, ZBTB7A, TFPT, ZNF445, RAI1, ZZZ3, SUPT5H, EFTUD2, JUN, MORC3, CLSPN, RCOR1, POLR2A, ZNF444, SRRM2, ANP32B, ZBTB2, PNN, DNAJC8, ZNF638, XPC, MIS18BP1, EXOSC10, NOP56, PHF14, TAF1, RBM28, ZC3H13, MAFF, HP1BP3, GLYR1, SLTM, ZNF592, AHNAK, IK, MSANTD4, ZNF148, DPYSL5, BLM, NHP2, CFDP1, CENPT, BCORL1, HSPA14, DCLRE1A, ZHX2, RRP15, NUP153, ZNF280C, ZC3H11A, BCOR, ARID2, ETV6, MCM4, TCF20, BRCA1, ZBTB44, UBTF, IRF2BP1, ATF7IP, BCL9L, HNRNPUL1, THOC1, CTR9, BRD3, RSF1, SETDB1, ZBTB25, BCLAF1, MED7, H2AC18, MSL1, BRD4, SFPQ, CHD3, PIAS3, TRIM28, SRCAP, RSL1D1, ACIN1, ZNF281, CENPC, KCTD1, LRIF1, GON4L, KLF3, BAZ2B, BRD2, POLR3F, RBM27, NCOA2, CTCF, FOXK2, SMC6, FANCD2, SMARCA5, MPHOSPH8, ATF6B, ARK2N, C14orf93, RAD21, KNOP1, RXRA, ZBTB10, CHD1, PHF12, WDR43, L3MBTL2, EME1, SON, ZBTB20, TRA2A, ZBTB5, KIF4A, DNAJC9, ZC3H18, PAF1, RLF, CPSF2, TERF2IP, LAS1L, MATR3, CTTN, MLLT1, CDC73, PIK3C2A, CD2AP, SAP130, ZKSCAN1, LCOR, LIN37, ADNP, TENT4B, CWC22, GATAD2A, MAFK, HEATR1, EP400, SF3A1, RANGAP1, PIAS1, NIPBL, DGCR8, KDM5B, SNIP1, RRP12, NFAT5, SNRPA1, MYPOP, CLASRP, KDM5A, ANXA1, TPX2, MTREX, FNBP4, CENPF, ZNF202, AFF4, ILF2, TRIM24, ZHX3, NCAPH2, MAFG, JUND, PSMD8, FIP1L1, ZNHIT6, CFB, PTBP1, NIFK, ZNF462, MGA, ZNF618, BAZ2A, GPATCH8, PCF11, SMC3, ZNF687, UTP14A, MPHOSPH10, SF3B1, NPAT, ZNF263, RBM19, MORC4, EXOSC9, H3C1, ANKRD11, TP53BP1, ZFP91, NSMCE3, CSTF2, COIL, ZMYM1, NUMA1, SAFB, TFRC, ARID1B, RBM26, ADNP2, CDK11B, ZCCHC7, NOL11, ZNF24, NSD3, ZBTB1, MSANTD2, MBD1, KMT2C, RANBP2, SRBD1, PPP1R26, RAD54L2, POLR3E, BEND7, BCL11B, SUPT7L, RBM25, PRPF8, SNW1, ZBTB38, SYMPK, SUPT6H, BAZ1A, CHD8, NKTR, SUZ12, ZNF280D, ZNF579, POGZ, ZNF282, PRDM11, SMAD4

Column: pnas.1907031116.sd03.xlsx-IAVdelNS1_SUMO-GENE_NAMES
Genes (555): CIZ1, ZC3H11A, ARID1A, EHMT1, CCT8, MIDEAS, DPF2, MSANTD4, NIFK, KDM1A, ACO2, USP7, RBBP7, GNL3, PRDM15, KDM5A, IRF2BP1, JDP2, BLVRB, ZNF451, ZNF282, NSMCE1, MSANTD2, RAD21, TMPO, ZEB2, CTCF, LEO1, HMG20A, PRDX1, BHLHE40, FOXA1, UBP1, VPS72, SLX4, TINF2, PSMD7, SUPT6H, FOXP4, TDG, DCLRE1A, SF3B2, NPM1, PHIP, NUP153, GTF3C4, SNRNP200, ZZZ3, BCORL1, SRSF10, HDLBP, SAFB, SQSTM1, ZNF106, SOX9, GABPA, PDCD11, HNRNPUL1, FLNA, ACTN4, MORC3, EXOSC10, SLX4IP, RXRB, POGZ, ARHGDIA, ZKSCAN1, LASP1, ZFHX3, ISG15, JUN, MAFK, ZMYM6, DKC1, IRF2BP2, TNRC18, CENPO, CENPC, PAF1, RRP15, RAD18, BCL11B, MGA, ALDH3A1, ZNF638, RPS25, ZNF318, ZHX2, JUNB, CENPB, ZMIZ1, SMARCA1, PDIA4, RCOR1, HNRNPAB, PSMD12, UBA2, ETV4, UBA1, TAF4, TRIM28, PUDP, NSMCE3, L3MBTL2, NFRKB, SRRM1, SART1, NAMPT, SLF2, RPS13, INTS4, KPNB1, RLF, RPL23A, PRPF3, SNW1, UBE2I, NCOA2, SRRM2, TFPT, NOP14, USF1, SLC7A5, ADNP, CDC5L, SNRPA1, HCFC2, HNRNPM, SAP18, PRDM11, AKR1C1, NFATC2, BMS1, XBP1, CBX1, UIMC1, RUVBL1, ZBTB20, RPL6, CFB, PHF10, CCT3, ZNF644, KLF12, SRBD1, ACIN1, ZMYM2, HMGB1, TFAP2D, INTS3, SMC1A, NUDC, ZBTB38, NSMCE2, RBM28, SYMPK, RREB1, TIPRL, ZBTB43, ETF1, H4C1, EIF3J, ZBTB10, CHAMP1, LARP1, MPHOSPH8, AHNAK2, KCTD15, RBM27, ZBTB1, EIF2S2, CENPH, TAGLN2, FOSL2, ANAPC2, TFCP2, CPSF2, SMARCA2, KLF5, ZBTB9, DDB1, KDM5B, ZBTB4, TERF2IP, SETX, KANSL2, VCP, BMAL1, GLYR1, RPLP2, SUPT3H, KMT2D, ARID4B, BRMS1L, ATF4, ACTN1, AKR1C3, FHL1, ZNF687, CTTN, ZC3H13, BEND3, PTMA, MPHOSPH10, TFRC, ANXA5, SUPT5H, NAB1, PELP1, NCOA3, EEF1B2, ZBTB44, RUVBL2, INTS12, POLR3E, KDM2A, KLC1, PPP1R10, LIN37, TAF12, TFAP2A, MTREX, SETDB1, ANAPC4, GMEB1, WDR43, ESRRA, KIAA1958, HSPE1, DNAJC8, ZNF281, NOP58, SUPT7L, GTF2IRD1, GPRC5A, CENPT, ZBED1, SEC22B, SF3A2, YWHAQ, PDS5A, PSMD11, RIF1, TLN1, FKBP3, LRRC59, PDS5B, KHDRBS1, TPX2, TOP1, TCEA1, SMARCA5, ZNF518A, MORC2, CTNNA1, LRIF1, SUZ12, CHAF1A, RXRA, ZKSCAN8, PPP2R1A, UTP3, ZNF263, MYBL2, SNIP1, PSMD1, TOPORS, TP53BP1, ZNF202, ZBTB12, NPAT, HDAC4, ZNF827, SAFB2, MKI67, UBE2K, PML, PCF11, ZNF444, IRF2BPL, ZBTB37, EXOSC9, PNN, MBD2, YLPM1, FSBP, WDR3, HOMEZ, NR3C1, RANBP1, SATB2, TPR, PABPC1, P4HB, ZNF24, CPSF1, ESF1, DDX27, CANX, AKR1D1, RSL1D1, NOL11, CTBP1, SUMO1, U2SURP, XPC, TASOR, NCBP3, SP1, LCOR, CHD3, MYBBP1A, CSE1L, PARP4, LRRFIP1, TOP2B, HNRNPR, ARID1B, EMD, NR5A2, CEBPD, PHF3, KNOP1, NACC2, DNTTIP2, COIL, MAFF, CD2AP, ZNF579, DGCR8, ZBTB2, ZHX1, ATF7, CAVIN2, RBM8A, TERF2, SLC1A5, CENPP, GTPBP4, TCERG1, IWS1, RPS18, PTBP1, BAZ1B, RAI1, HMG20B, NHP2, PARP1, HSPH1, USP39, CREB3L2, PRDX4, ZNF646, ATF7IP, NUMA1, EHMT2, ZNF462, DSP, RNF2, MBIP, SMC6, NPM3, TAF10, INO80, SMARCC1, LCORL, MEAF6, ZEB1, GATAD2B, GTF2I, LGALS1, HSF1, KCTD1, ZNF777, IK, ZNHIT6, HDAC2, ZBTB5, MYLK2, CAVIN1, TXN, ZNF280C, MBD1, TADA3, POGK, SUMO3, PRRC2C, HDGF, PRDM2, THAP11, SF3A1, SUMO2, CEBPB, CCAR1, WBP11, SPINDOC, GATA4, MBD3, WIZ, TOP2A, HP1BP3, TFAP4, ARID4A, DSN1, NOL4L, FANCI, SARNP, KDM2B, YEATS2, RANGAP1, FOXK2, NFAT5, POLR3F, SMCHD1, BRD4, STAG2, ZBTB25, NIPBL, WDR5, AHNAK, BRD1, HMBOX1, ADAR, BRD9, SUPT16H, NUP214, RANBP2, AK2, ZBTB21, CEBPA, MYH9, MACROH2A2, QRICH1, UTP18, BNC2, MIS18BP1, STIP1, TASOR2, ZNF592, GATAD2A, MEF2D, FNBP4, RPA1, HNRNPC, ANXA1, MDC1, CENPQ, DMAP1, RPS12, NRIP1, THRAP3, NSD3, FECH, ABCE1, EFTUD2, SUDS3, ZNF213, ZMYM4, JUND, MECP2, C14orf93, SMC3, SKIL, FOXA2, BANP, BEND7, HEATR1, ETV5, RBM22, ANP32A, HSF2, BAZ1A, CBX5, PBRM1, BRD8, ERCC4, RBM25, DIDO1, ATF3, GTF3C1, CHD9, ETV6, TFAP2C, SMAD4, TCF20, PHF14, MAFG, PIAS1, ETS1, SMARCE1, MSL2, TFE3, ZBTB14, SSRP1, ZBTB33, NCOR1, NUCLEOLIN, FOXP1, ARID3A, SMARCC2, DDX21, LMNA, VEZF1, KTN1, CENPI, SIN3B, POLR2A, KIF4A, THOC1, NFIL3, CHD4, C5orf24, SF3B1, ZBTB7A, IRF2, MED7, PSMD8, PIAS3, CDC73, NOP56, CCAR2, BLM, PLS3, CCT2, MAP1B, RSF1, CBX4, SP100, CUX1, PGAM1, SLC4A1AP, RFX1, DNAJA1, ZNF148, POLR3D, DDX23, PHF23, KLF3, TEAD1, GTF3C3, ZNF292, ZMYM3, RPL35, TAF5, SMARCB1, NCOR2, UTP14A, BASP1, NFIC, SMC5, TBCB, PRPF6, NACC1, MATR3, REL

Column: pnas.1907031116.sd02.xlsx-IBV_SUMO-GENE_NAMES
Genes (657): S100A6, CAVIN1, ZNF777, DEK, AHCTF1, SF3A1, HSPA2, ZNF280D, FUBP1, HDGFL2, ZBTB38, ZNF592, C14orf93, CEBPB, CANX, CCAR1, ATAD2, INTS3, ZNF202, ZFP1, BCL9L, TOPORS, XPO1, TCF7L2, MSANTD2, SMARCE1, SRRM1, HSF1, SMC1A, MED7, LRRFIP1, ZBTB10, PDS5B, GTF3C1, MBD3, NR3C1, YLPM1, STAG2, ZEB2, SF3B1, SFPQ, ORC2, CHD4, PNISR, ANKRD11, P4HB, CTTN, ZBTB7A, RRP12, SENP2, PIAS3, PUDP, TERF2, RBBP6, C5orf24, POLR2A, KDM4A, SCAF11, TFAP4, GATAD2B, PELP1, RANBP2, KMT2A, BBX, ANP32A, ADNP, FSBP, ZC3H18, YEATS2, AK2, ANAPC2, ANXA1, PRDM2, SIN3B, NAF1, MAML1, PSMD7, MED9, PHF10, EP400, EME1, SMCHD1, ZNF770, SLC7A5, KLF5, FANCD2, FLYWCH1, CHAF1A, NSD3, FOSL2, CACTIN, PSMD8, HMG20A, TJP1, BRD2, USF1, MRE11, CENPC, SQSTM1, UBA2, ZNF518A, KMT2C, ZBTB12, FOXP4, NFAT5, MAML2, BRMS1L, SRRM2, MITF, FTH1, NFATC2, FTL, ZNF263, TEAD1, COX11, FLNA, NCOR1, KCTD15, ATF3, SP100, DNMT1, HNRNPM, BRD7, NOLC1, NOL11, CENPI, SSRP1, BRD4, RREB1, SUZ12, HDLBP, TOP1, SIMC1, ZBTB43, RTN4, ARID4B, IRF2BP2, RBMX, ZNF609, FNBP4, SART1, SMARCB1, ZNF827, SMC6, UTP14A, PPHLN1, ZBTB21, WDHD1, CDC73, DNTTIP2, RXRB, DGCR8, ZBTB44, BNC2, ZBTB6, MPHOSPH8, NR5A2, RAD21, KMT2D, FOXA2, RPS25, SUPT7L, ESF1, HCFC2, NME1, MORC4, NCBP3, ARID3A, ZNF687, MORC3, ZNF35, MAFF, NUP153, NHP2, CTR9, SMARCC1, GTF3C3, GLI2, ZBTB9, IRF2BPL, PHAX, LARS2, RBM27, THOC2, TOP2A, NNMT, FOXM1, RCOR3, TPX2, ZHX2, LARP1, UTP18, TCOF1, HMBOX1, TFRC, NSD1, CTCF, TMPO, GTF2I, TXN, RPS27A, NFIL3, CASC3, TPR, NUMA1, RCOR1, SPINDOC, KRR1, EHF, BOD1L1, ADNP2, RSL1D1, RPL29, ERCC1, ZBTB1, EIF3E, RSF1, TP53BP1, ZMYND11, JMJD1C, NSMCE4A, HIPK2, CBX4, NSMCE3, S100A11, MGA, ZNF281, SETDB1, CSE1L, PCM1, ARID1B, BMS1, TAF12, CHD1, ZMIZ1, THRAP3, ZNF280C, SMC5, FOXK2, PDIA3, SMC3, ETV4, MIS18BP1, RANGAP1, PRDX1, PHF23, ANXA5, ZNF318, SMARCA1, FANCI, RAD50, INTS4, NSMCE2, CUX1, SLC1A5, NCOA3, DCLRE1A, UBE2I, HDGF, FOXA1, NOL4L, CDK12, RBM22, TFAP2C, UBP1, MBD1, SNRPA1, KLF12, HSF2, RPL23A, DCAF13, MCM4, SPTY2D1, ZFHX3, ANP32E, MYLK2, MRGBP, EFHD2, MACROH2A2, ITGB1, CHD2, EFTUD2, BRD9, HNRNPR, RPS18, PHF14, UBN2, NRIP1, MRTFB, ZNF618, RASAL2, SUMO1, UBQLN1, GLYR1, ZHX3, DNAJA1, USP34, RBM25, SP1, MKI67, CDH13, MYBBP1A, SIRT1, SMARCAD1, DSN1, ANP32B, ATF7, BASP1, MLLT3, ARID1A, ZC3H14, UTP3, CEBPD, IRF2BP1, PRDX4, ARID4A, ZMIZ2, CTNNBL1, ZKSCAN1, ATAD5, SLC4A1AP, BAZ2B, MBIP, SNW1, CREB3L2, GLIS3, ZNF644, AFF4, PLS3, BLM, TADA3, TBCA, YWHAQ, LARP7, NAB1, RNPS1, GATAD2A, FKBP3, GHITM, DPYSL5, PKNOX1, TCERG1, KDM2A, POLR3E, DDX46, MPHOSPH6, GNL2, PCF11, RFX1, RBM19, RTF1, TFAP2A, SCAF1, TAGLN2, SUPT3H, POGZ, KIF4A, BDP1, MEF2D, CYCS, SETX, BAZ1B, NPAT, CTNNA1, RLF, DPF2, POLR3D, SKIL, BCORL1, MBTD1, PTMA, ZBTB25, HEATR1, EPC1, CREBBP, ZFHX4, INO80, COIL, ZBTB4, DIDO1, RBM26, SLTM, CENPB, ZBTB14, BRD1, CALD1, SAFB, ZHX1, HTATSF1, BRD3, ESRRA, FAM111A, TRA2A, MYBL2, ARID2, ETS1, XPC, ATF7IP, PIAS1, PPIG, SUPT16H, PNN, ELF2, TFPT, ZNF800, KIAA1958, NOP56, H3-7, ZNF292, PSMD11, SUMO3, SPEN, NCOR2, PES1, TWF2, RNF2, LCOR, BRCA1, SUPT6H, RBM6, SLX4IP, SEC62, ZNF148, RUVBL1, TNRC18, CDC5L, TDP1, RAD54L2, CHAMP1, CDCA2, LMNA, POGK, ZNF444, FOXC1, ZMYM1, LIN37, TAF5, SARNP, ARB2A, RPS15, SNRNP200, THOC1, CFB, ZEB1, ZNF532, TIGD5, ZRANB2, GTF3C4, ETV6, HNF4A, CASP8AP2, LIG1, RBBP8, CPSF2, CENPO, ZNF213, MSANTD4, PRPF3, SLX4, MPHOSPH10, IK, PARP1, MEAF6, KIF5B, GPATCH8, CWC22, WDR3, SUDS3, PPP1R10, MED13, RPS5, HNRNPAB, TNS4, PHF3, VCL, LLPH, HDAC4, SAP30BP, ZBTB37, HMG20B, ZNF462, TRIM28, AHNAK, PLOD2, BHLHE40, CSTF2, CEBPA, ZBTB5, POLR3F, RBM28, MTUS1, MECP2, CHD8, SMARCA2, CHD3, HMGB1, PSMD4, STIP1, JDP2, HOMEZ, GATAD1, BCLAF1, PML, NUCLEOLIN, ZZZ3, KDM2B, SYMPK, EHMT2, ASH1L, PRPF6, TEAD4, ZBTB20, XRCC4, H4C1, ZC3H13, AHNAK2, SENP6, BEND3, BRPF3, LEO1, KDM5B, ETV5, ZMYM3, NFRKB, TFAP2D, ADAR, VPS72, GPALPP1, HP1BP3, PPM1G, KIAA1143, BAZ2A, CPLX2, RIF1, ZNF445, FOXP1, CHD9, RBM8A, ZNF451, RNF111, PRPF8, RAD18, SMARCA5, LRRC59, KDM1A, RBM33, U2SURP, ERF, SAFB2, PPP2R1A, ZNHIT6, CCNL1, ZBTB33, TASOR2, TDG, MYRF, SOX9, KNOP1, TFCP2, STIM1, PDCD11, IRF2, ZNF106, CIZ1, NOP14, EHMT1, ZNF579, PHIP, NACC2, SMAD4, USP39, ZKSCAN8, NPM1, LUC7L3, ZBTB2, ATN1, TOP2B, USP9X, RMI1, ZNF282, RPS12, ALDH3A1, NSMCE1, ZMYM6, ZNF638, ZMYM2, UIMC1, ZKSCAN5, UTP20, BMAL1, RRP15, ZBED1, CENPQ, SYNM, EP300, AGR2, VEZF1, PBRM1, MAFG, WBP11, ZNF24, DAXX, NKTR, ZNF48, PCGF6, ERCC4, BCL11B, ZC3H11A, FTSJ3, RAI1, DDX23, ZNF646, FLNB, NR1H2, ANAPC4, UBE2K, SKP1, SAP18, BEND7, EIF4B, DNAJC8, NCOA2, ZNF500, TCF20, MAFK, TP53, TERF2IP, SEC22B, SF3B2, ZNF496, NOP58, PHF20L1, CENPT, RXRA, PUF60, DR1, CCNK, L3MBTL2, TUSC3, SNIP1, PIAS4, ZMYM4, BRD8, WIZ, HNF1B, NACC1, DST, NIPBL, MORC2, GTF2IRD1, KDM5A, SUMO2, SAP130, IWS1, RANBP1, SETD1B, PHF12
